Gene lists read by software from the paper's tables and supplementary files (Rummagene). Names were converted to human gene symbols, whatever the organism studied; row order is not kept.

Genes (394): ZNF217 GFOD1 SYNE1 RPL37 PIK3R1 VCL KLRB1 ALOX5AP IQGAP2 KLRD1 CAST FGFBP2 PRDX1 TUBB4B ANXA1 HCST SPON2 RPL36A RPL19 LGALS1 EZR RPL12 GNPTAB CHST2 PTPN12 DHRS7 CDC42SE1 TYROBP RPL13A H3-3B KMT2A LDHB PTGDS ITGB2 RPS15A RASGRP1 CBX5 POU2F2 TPT1 DBI RPL5 TOMM20 ADD1 EEF2 PKM RHOC MCL1 UTRN GPRIN3 ICAM2 TCF25 IFI16 LSP1 RPS12 C1QB PTGDR ABHD17A CDV3 TMPO IL32 PDCD4 STK4 PTPN4 THEMIS RPS2 MSN CARD16 CYRIB CD160 RPS3 CD3G ANXA5 CAPZA1 JAK1 AOAH CCL4 RPL37A PSMD14 CYBA C1QA RPL22 MIB2 SELPLG GLUL ACAA2 RPS9 RPL8 HINT1 TXK TTC38 DARS1 NSA2 IDI1 INPP4B CD3D ADD3 MT-ND5 ZBTB38 LAG3 RPLP0 RPL35A S100A10 SCP2 TLE5 GNAS SH3BP5 IFITM1 RPS23 EFHD2 CALM1 ANP32B CCND3 PLEK RPL23 PGK1 CRYBG1 TUBB RPL10A TLN1 RPL18A FNDC3B STK17B PDIA3 RASA2 CLIC1 CYTIP CD3E RPL30 RC3H1 IL7R FTL PIP4K2A CEMIP2 CHCHD10 ACAP1 RPL34 RPL32 ERP29 RPL35 CD8B MYL12A SYTL3 PYHIN1 ENO1 GALNT1 PEBP1 STAT1 RPSA RPL18 HLA-DRB5 SSH2 CD74 HLA-DRB1 TLE4 HLA-DRA GAPDH H2AZ1 GZMM HLA-B ZAP70 GNLY USP28 RPS19 CLIC3 TC2N VAV3 H4C3 RPS25 PFN1 DDX21 SOD1 SRM GIMAP4 RILPL2 REL C1orf162 SIT1 ADGRG1 GZMA ANP32E MAPK1 LGALS3 YWHAE MATK GZMK SORL1 TXN HLA-A CD7 FCER1G CD84 MT-ATP8 NDUFB11 RPS20 LITAF EML4 MKI67 CEBPD MRPL52 RPS28 PABPC1 CDC42 LAT APMAP DDT MZT2B RPS5 TOMM7 MCUB TUBA1B S100A4 DSTN LYN RPS27 ID2 TFDP2 IQGAP1 RAP1B NCOR2 CALM3 HMGB2 RPL11 PRDX5 RAB11FIP1 CD81 YPEL1 RPL28 IL6ST DDIT4 SNRPG GSAP CNOT1 CD27 CCDC167 IFITM2 CEP78 RPLP2 VMP1 SH2D1B EIF5B RPS4X RPL36 TIMP1 CD53 RPL24 NCR3 OTULIN HSP90AB1 C12orf57 CX3CR1 RPLP1 CD63 EIF3E PLEKHA1 RPS8 ATP5F1E CST7 RUNX3 PTMS PDCD5 AIF1 LCP1 IFNG VIM RPL9 TRAT1 RAB8B ARPC2 CNN2 PARP1 COX7C RBMX GBP5 PPA1 STK38 GBP1 RPL39 ITM2A KLF2 MT-CO1 GZMB C1orf21 RPS16 CD8A FABP5 SEPTIN7 TBX21 RPS21 RPS11 RPS18 CD99 S1PR5 EEF1B2 RPL13 DUT SAT1 UCP2 CXCR4 NKG7 CD44 PRF1 RPL27A SPOCK2 BCL11B HIPK2 CORO1B LPGAT1 TPST2 ADGRE5 TOP2A AKR1C3 RHOH HLA-DPA1 CLEC2D RPL22L1 ACTB RPS29 NDUFC1 MYBL1 CD247 RNF125 RPL14 CD2 COTL1 MBD2 RPS15 RPS27L IKZF3 LTB AKAP13 XBP1 WDR43 SUN2 HMGB1 CTSW GLIPR2 IGFBP7 GSTP1 BIN2 RPS6 CD164 ARHGEF3 NPM1 SLC25A6 GPR171 SAMHD1 KLRF1 VAMP5 CD52 AREG TUBA4A NCAM1 MTSS1 RPL38 TXNIP CXXC5 HERPUD1 GPATCH8 FYB1 SIRPG CD6 PLAC8 JPT1 RPS13 NAP1L1 CD47 PRDM1 GSPT1 HLA-C HSPD1 TMSB4X RAN IL2RB HMOX2 FGR RGS10 TMEM123 SNRPF APOE FCGR3A UBB PECAM1 CNTRL HLA-E PXN OSTF1 TES SRGN HOPX RPS14 WNK1 TMIGD2 HMGA1 GPR65
Column: 13073_2022_1110_MOESM13_ESM.xlsx-NK-gene
Caption: CTLA4 that also expressed markers of T cell exhaustion (TIGIT) (Fig. 4B, Additional file **13**)  Additional file 13: Table S11. Top markers of the T cell clusters

Genes (386): RPL5 ANP32A SLBP EIF5B HMGA1 RPS27L MKI67 CYCS TNRC6B SERBP1 MZB1 SYNE1 SFPQ EEF1A1 HLA-DRA IL2RB CALM1 TSPO SEPTIN7 SDF2L1 FKBP5 SNRPF H1-2 JUND GZMK MAP2K2 SELL SIT1 ATP5MC1 VCP TNFSF10 TOP1 IFI27L2 SSRP1 CNN2 ETFB RORA PTPRC CREBRF TPM4 GAPDH SMC1A TNFAIP3 PKM CORO1A TUFM HMGN2 MIF CEMIP2 DCP2 CSK PSMD14 ARPC5L COX17 KLRD1 ACTB TPT1 ESYT1 ATOX1 RPL36 ILF2 CCT3 PTBP1 HSPD1 ATP6V0B NDUFAF8 IKZF3 ATP5F1B KLF3 RPS4Y1 COTL1 TESC NDUFB1 S100A9 HLA-DPA1 GZMM CD52 ILF3 WARS1 PRELID1 BLOC1S1 GZMB GZMH TPX2 EIF1 DNMT1 SLAMF7 NUSAP1 PPA1 COX5B LDHA YWHAE PDIA6 CMC1 APOE RPA3 OAZ1 RPL41 RPS6 TSC22D3 C1QA CALM3 ATP5PF RPS13 TUBB CNOT6L DBF4 NRGN CARHSP1 SLC25A5 PARP14 DBI ELF1 ATP5ME HCST ANXA2 PPM1G MT-ND4L C1QB RNF213 H1-4 ITGB7 PPBP SMAP2 GLUL FABP5 TMEM258 AGTPBP1 LITAF UQCR11 PSMB1 CORO1B C1orf21 DDIT4 SKA2 RPS23 ATP5MC3 NAA38 IFITM1 MRPL51 RANBP1 CDK2AP2 SRSF9 ATP5F1E S100A8 CBX5 GBP4 KLRB1 PIK3R1 COX6B1 ENO1 TIMM8B CHD4 EEF1D NDUFB2 ERH DIP2A SRM MYBL1 LAPTM5 TXN NKG7 CENPX NUDT1 NICOL1 MCM3 JPT1 DUT MBD2 PSMA4 SNRNP70 H4C3 LYAR CD3E PNRC1 GALNT1 TAP1 CD8A TXNDC17 RAC2 H2AZ1 CXCR4 RPL6 S100A10 PTMS PHB2 YWHAG RPL30 IL6ST ISG15 BAX SASH3 LAT RPS12 ANXA5 RAN VMP1 GPR65 HMGN1 ETS1 CD48 NDUFS6 RPS7 CEBPD CRYBG1 ITM2B COPE SRSF3 UQCRH DYNLL1 PRMT1 TUBB4B UTRN CD27 IFI27 CD63 RPL13A CXCR3 GBP1 POU2F2 IFNG MZT2A LAG3 TIMM10 RPS20 UQCRQ SNRPG H2AC20 NOP10 AP2S1 CD81 SNRPD1 WDR1 CLIC3 TTN NOSIP TXNIP GPR171 ROMO1 S100A11 CCL5 DCXR MYL12A IDH2 TYROBP MCL1 CENPF LASP1 TMPO PRDM1 FTL UBL5 RIPOR2 CTSZ BTG1 PDCD4 EDF1 NCOR2 ITGAE RPS14 ACTR3 HNRNPAB PARK7 MRPL52 TOP2A MT2A CIB1 CARD16 UQCR10 RPLP2 KLRF1 ITGA4 POMP AIF1 FYN RPL14 RBM8A PDIA4 EIF2S2 EIF3A KLRG1 PYHIN1 IFITM3 ATP5MF HIF1A RPS15A ZFP36L2 ITM2A RNF125 PLP2 UBE2M CD8B STAT1 CXCL13 STOML2 PSAP PSME2 SLA ACTG1 HOPX CLTC IL7R DDX5 CTSW LGALS3 TIMM13 TPI1 CCDC167 MACROH2A1 ITGB2 PIP4K2A DUSP2 GNLY HLA-DRB1 LTB BST2 PF4 SRSF5 HMGB2 GSTP1 LARP1 CD74 RPL13 PSMB2 KLF2 PRDX1 TTC3 PIM1 SNRPE OTULIN UBALD2 ANXA1 LDHB PSMD8 RPAP3 C1QBP MT-ATP8 NASP MT1E RPS3 PRDX5 SAT1 LYST GRN TMSB10 EIF3J C1QC SEM1 PRF1 PARP8 EPSTI1 ANP32B ZBTB38 PSMC3 CALR KIF2A FCGR3A VDAC1 LAP3 MT-ND2 NDUFC1 SEC11C MT-ND1 SIRPG APOBEC3G RPS26 RBPJ COX6C APOC1 H1-3 SH3BGRL3 SYTL3 PHPT1 CCT8 PGK1 RAB1B CCL4 PLEK HDLBP RPS9 TUBA1B SEC61B HLA-C RUNX3 PTTG1 GPRIN3
Column: 13073_2022_1110_MOESM13_ESM.xlsx-naive_memCD8-gene
Caption: CTLA4 that also expressed markers of T cell exhaustion (TIGIT) (Fig. 4B, Additional file **13**)  Additional file 13: Table S11. Top markers of the T cell clusters

Genes (1177): TRPS1 PRPF6 NEIL3 RBMX RPL22L1 USP7 STOML2 CCNA2 BRD4 DCTPP1 CCDC47 POLR2A CTCF UQCC2 PRKDC NDUFS8 SERPINB1 PCMT1 SENP1 CDCA7L COX5A CXCL13 POLR2D CHCHD2 PSMD1 SNRPC NUDT5 NDUFC1 GTF3A VRK1 MZT1 PIK3R1 IFT25 PARP9 CD48 CCT4 POLD2 SEC11C TMEM183A H2AC11 PRELID1 PSMD4 EXOSC8 YPEL3 DOCK2 PPIF TXN2 ACTL6A GNAI2 ITM2B HADHA NUDC SPATS2L PLK1 NCAPD2 MRPL14 CCT6A CYRIB PSMD2 SLBP HP1BP3 PRMT1 ACTR3 WDR43 RPL11 ILK SURF4 SMC1A NDUFA6 DNAJA1 SNRPG CIB1 ASPM KLF2 POLR2J MRPL3 NASP PTMA H1-2 GPATCH4 CISD2 UBE2N CWC15 BUB3 RPL3 CDC25B LRPPRC PCBP1 POLR2H GZMB BLVRA MAD2L1 CHD4 PUM3 NOTCH1 CCT2 PSMB8 PSMD14 NCAPH PPBP SEC11A CENPU EIF5A PSMC5 LGALS1 NDUFB1 IMPDH2 CDK1 RANBP1 NAP1L1 PECAM1 DCPS CMSS1 RPL35A CCT8 MRPS6 ZEB1 MTREX ANKLE2 RAD23A SNRPD3 DDB1 DNMT1 RANGAP1 SF3B2 RILPL2 RBM3 SMC3 HMGXB4 RPL13 SASH3 H1-4 TK1 PUF60 KHDRBS1 PDCD5 HLA-E CD37 SAFB2 CENPK AURKA SMARCA4 ALYREF RPS15A GADD45GIP1 ATP5F1C HAUS1 CHCHD1 SRSF5 HUWE1 NUP210 CD69 CCDC6 HSD17B10 CDK2AP2 FKBP3 MIF ITGB1BP1 NUDT21 GID8 PCNA HCST KCTD20 SZRD1 RPL9 POLQ RNF213 CD38 TPI1 GSTO1 EFTUD2 PAK1IP1 MAP2K3 NOB1 SMC2 H1-3 SKA2 MT1X NDUFV2 ZYX HNRNPA2B1 ATP5MC3 DYNLL1 ABCF1 GNB4 PSME3IP1 LTB HJURP NUCLEOLIN IKBIP MRPL22 CAND1 PGK1 NMI PSMA4 GTF2E2 ARHGAP11A TNPO3 NPM1 FRG1 SUB1 GRPEL1 DENR NDUFC2 RAC1 TACC3 NUTF2 NELFCD H3C10 PTPRC TFAM LYRM4 RBBP8 BLM ZNRF1 GAR1 SMARCA5 PSMD12 CCNB2 MDN1 UBE2I IL7R NDUFA12 CYCS MT2A RNPS1 YWHAQ LIG1 BARD1 PSMB7 CDCA7 TUBB AFG3L2 CAPZA1 FOXM1 NDUFS5 INCENP NDUFAB1 ATP5PF UBTF SUCLG1 PRPF4 CDV3 BRI3BP GTPBP4 MRPS12 TAF15 FBL ZFP36L2 IPO5 CARHSP1 RPA3 AP2S1 ELOB DDX54 TALDO1 CSK CCNB1 MRPL55 PKM RB1 MRPL19 PRDX1 NUP50 GMPS RPS25 SFMBT2 IFNG COA6 UBA2 CRELD2 UCHL5 CLTC PPM1G MT-ND2 HLA-DRA DNAJC21 AIFM1 RFC4 RAB27A CMC1 FOXP1 HSP90B1 MAP4K1 EED ORC6 PPP2R1A TAP1 CKLF HNRNPAB GNL2 EIF4G1 PTBP1 PTPN7 NCBP1 HSPE1 DDX5 VMA21 ATP5MG ACTB KIF14 TIMELESS PRDX3 CCDC124 MCM5 POMP MIS18A SNRNP40 PAFAH1B3 ISOC2 SNRNP200 PBK KPNA3 RPS27 CCT5 UTP18 PFDN2 XRCC6 SAE1 HMGB1 TMEM109 RECQL SLC1A5 SEC61B IMMT NDUFB6 TMEM165 DEPDC1B SUPT16H HLA-DRB5 BRD7 GMEB1 WDHD1 H2AC13 CNOT1 POP4 GZMA MCM2 NDUFB9 BUB1 WARS1 NDUFS6 DUSP2 CIAO2B MRPS33 STMN1 NCAPG DARS1 H2AZ2 ENO1 MYL6 NUF2 FAM111A PWP1 NCAPG2 PARK7 ARPC2 PPT1 HDLBP PIK3IP1 COX17 ANP32E ACTR2 GGCT POLR2K H4C3 TOMM40 TACC1 EZR BCL3 PTGES3 GANAB H4C5 MRTO4 CENPF TPX2 ANP32B ODC1 OASL UQCR10 MAD2L2 H2AC14 FABP5 NCAPD3 TFDP1 CEP55 SMARCC1 BSG LMAN1 HAUS8 CIAO2A ZBTB20 SIRPG RABL6 TPT1 SRSF3 KIF4A H1-5 CDCA2 PARP1 RNASEH2C RARS1 MRPS15 CDK5RAP2 PTTG1 UBE2L6 MTHFD2 CENPM TUBGCP3 IARS1 GNLY SPDL1 DNAJC8 FANCD2 SFPQ ITGAE PLAC8 RCC2 H4C4 RHOG ARPP19 H2AC17 CD53 RTRAF CDC6 ATAD5 CHEK1 SRP68 CCT7 RPS27A NDUFS3 MAPRE1 WDR1 TIMCC SSR3 CTSW U2AF2 HMGA1 H2AC15 NUCKS1 UBE2S PSMA5 CDK4 LSM6 TIPRL RAB8A EWSR1 CKAP2 SF3A3 CNOT9 MYH9 GNB1 SLX9 GALNT1 H2AC12 HNRNPR SRSF9 ILF2 PRDX4 FAF2 G2E3 RPL10A ATP5ME TIMM17A CBFB DNAJC15 LCP1 PFN1 ASF1B TOX2 PGP CD81 CHRAC1 TARS1 SNRPA1 CHAF1A PPP1CA THOC7 PPP2R5D H3C7 SRSF4 TYMS GSTP1 DIAPH1 CDT1 HIF1A KPNB1 HCFC1 NUSAP1 IARS2 FDPS CALR PDS5B CNTRL CDC123 SHMT2 RPS4X STK39 CENPN GART RPS3A MRPL47 SSNA1 H2BC9 EBNA1BP2 GTSE1 SRSF1 HMMR APOBEC3H BTG3 CALM3 NUP37 RAD21 FERMT3 RIF1 TMEM258 SRSF10 ADSS2 ARL3 PSMD11 TDG SNU13 GAPDH PDLIM1 FAF1 TXNL4A RUVBL1 SNRNP70 RPS23 ARHGDIA RPL18 DTYMK HELLS HLA-C RAB35 ESYT1 MTHFD1 LAP3 RPS13 CCL4 CDC20 LSM4 MT-ND3 DCP2 SNRPE PDIA4 PSMD13 PNRC1 CYB5B CAST SNRPB BCAS4 HLA-DRB1 PFDN5 CBX5 SF3B6 FIBP HNRNPUL1 MKI67 ZNF593 RPS4Y1 IRF4 POLR3K DDX50 STARD7 DCTN3 TCOF1 TIMM10 BCAT1 VCP ETF1 CNN2 CCR1 CASP3 ETFB UBAC1 H2AZ1 C1QBP GLRX5 PNP PSMB9 KDM5A TFRC MRPS18C DHX9 AP2A1 TOR1A CD74 CYB5R3 RBM8A SF3B3 ATP5MJ ACIN1 FLNA NDUFV1 EBP TSR1 DDX21 MYBL1 SRSF2 ACTG1 KLRB1 RPL14 TIMM44 GLRX3 RER1 TUFM PELP1 LDHA CD52 PFDN1 BUB1B MITD1 IKZF3 SAFB CTNNAL1 HSPD1 KIF20B TUBA1B PSMA3 TMSB10 TPM4 ABRACL MDH1 CTSC PPP6R1 UQCRH DDX1 PHPT1 MYBL2 CISD3 RBX1 CBX6 CAP1 NAA38 UQCRQ PSMB3 BOLA3 TIMP1 IFI16 NMT1 TPM3 H2AC8 ARHGAP30 RPL32 PRPF8 UTP11 ASCC3 SAMD1 TOP1 USP48 DYNC1LI1 ANP32A P4HB UBE2T RFC3 TMEM160 PDIA6 RTF2 ERH GPR65 SUMO3 EIF3B EMC9 CPSF3 DUSP4 LRRFIP1 ECT2 RFWD3 NFKB1 NDC80 YBX1 DDX52 CCNF COXFA4 KIFC1 CANX SPCS3 EIF4H SLC38A1 MCM6 STIL HSP90AB1 BATF3 THRAP3 RPA1 UQCRFS1 UBAP2L RPL34 ANAPC11 SGO2 NUCB2 RHOA GOT2 GTF3C6 VBP1 SRM DNAJA2 FBXO5 RPL23A ATP6V0B TOP2A MCM10 NOP14 BAZ1B SAP30 TOPBP1 H2AC20 HMGN2 NOP58 GTF2A2 PSME2 HMGB3 OTULIN HNRNPA1 H3C8 MFAP1 CREBRF CRIP1 NDUFB3 CKAP2L ECHS1 CKS1B BLOC1S1 HMGN1 MRPL18 HSPA8 NOP10 SFXN1 RPL39L KIF22 POLDIP2 CAPRIN1 MTDH KIF2C MRPS5 COA4 DEK SRI TXNIP FUNDC2 SNRNP25 POLE3 DNPH1 PSMD8 EEF1A1 KIF23 GNG5 MBD2 EIF2S1 GIMAP7 RBL1 SARAF NDUFA2 TXN SNRPF HTATSF1 ACLY HADH C21orf58 SLIRP RPS18 RC3H1 DLGAP5 LASP1 MT-ATP6 MRPS11 NARS1 TIMM13 BRIX1 RRM1 LSM3 NHERF1 PRPF40A APOLD1 EIF2S2 ELOC AKR1B1 ZWINT TXLNA MYL12A RPS3 SIVA1 C19orf53 IPO7 HNRNPK IFI27L2 SUMO2 MRPL52 SYNCRIP CENPE MESD UBALD2 HSPA9 CCAR1 NDUFB11 METTL26 SLC25A5 SDF2L1 CCDC167 CXCR3 TOMM7 ATP2A3 NACA HNRNPF PTPN4 FTSJ3 MRPL27 SGO1 SPEN ACTN4 ARPC5L UQCRC1 PSME3 POLR2I ATP5F1A HNRNPM CIP2A CHCHD3 ATP5F1B DPM2 MANF ANKRD12 RPL5 CLTA LRR1 PARP8 DDB2 COX20 CKAP5 PPP1CC CNOT6L ANAPC5 NOL7 SHCBP1 CMC2 RPL18A SERBP1 GDI2 SMARCB1 H4C8 NRDC RBM15 HYOU1 WDR76 ATF4 CCDC34 SRPK1 CCL5 CACYBP DBF4 WBP11 POP7 CYC1 ICMT NKG7 MLEC HSPA4 RNASEH2B DKC1 HLTF SSRP1 RSBN1L MT1E PPIB FKBP2 DBI MIEN1 KIF5B WASF2 PRDM1 SCD HLA-DPA1 ATP5MC1 MRPL41 UMPS RNF167 RPL21 EXOSC9 E2F2 METAP2 PSMB1 LSM2 HSPA5 DDX39A COX8A MEA1 PHB2 SMIM15 ACAT2 MRPL57 XPO1 ATP1B3 NDUFAF8 TNIP2 TAGLN2 ASXL1 ACOT7 VIM MRPL20 M6PR RPS24 PPIA FAU PPP1R14B H2AC21 TTF2 ACP1 IQGAP1 SRRT CBX3 CDK6 SMS PPP4C ACAT1 MCM3 CDCA8 TUBA1C RPL7A COX7A2 SMC4 IWS1 RPLP0 GNB2 GBP1 AURKB ATAD2 YWHAE MTCH2 XRCC5 VDAC1 CENPH PPA1 CSE1L HNRNPU MAT2A BPTF PA2G4 JPT1 TMPO ITM2A NUP153 PTPN11 CASC3 VPS25 E2F8 TUBB4B HDGF ROMO1 PLP2 NOP56 COTL1 METAP1 COX5B RBBP4 HMGB2 KNOP1 BCCIP ABCE1 FAM111B RPL29 NOLC1 TMEM167A NDUFB8 NHP2 ARPC5 HOPX POLR2L EIF1AY TRA2B NONO MRPS34 MRPS9 TMED2 MIS18BP1 CKS2 MAGOHB KLRD1 UBAP2 ATP5MK RIPOR2 HINT2 MRPL13 TIMMDC1 MACROH2A1 UBE2M ZCRB1 TIMM8B DUT LARP1 SUZ12 TCP1 RPL36AL UBA1 CENPW CEP295 RPL19 RAB1B WBP4 EIF3J MRPL4 IDH2 STIP1 SEC61G LAG3 MT-ATP8 MCM7 CCT3 EPRS1 TMX1 PNO1 SMARCD1 EIF3A GSPT1 TRIM28 TKT CENPX AMD1 ADRM1 E2F3 EIF4E PSMA7 RPL6 CCDC137 TESC MTA2 PSMD7 SNRPA SNF8 TXNDC17 BIRC5 SND1 SOD1 HNRNPLL SNRPD1 USP22 EIF4A3 FUBP1 RPL30 TNFRSF9 PBRM1 LSM5 GZMM NSD2 ZDHHC12 ILF3 RPL13A BANF1 VDAC3 PSMC3 MRPL15 NAP1L4 TBCB PMAIP1 MRPL11 TOMM22 TCERG1 RPLP2 RBBP7 FXYD5 ADA PCBP2 ANXA5 UBE2C HPF1 CBX1 LMNB1 RPS12 EIF4G2 PAICS COX7B ATP5F1E RAN GHITM HSPH1 DIAPH3 FANCI EIF5B BZW2 PDAP1 RPS7 KIF15 RPS29 H2AX UBL5 KIF11 ESCO2 USP1 RPAP3 RRBP1 PTMS NUDT1 SRP9 LAGE3 WRN GMNN EIF1AX ATP5IF1 HNRNPD LSM7 AURKAIP1 YARS1 GBP4 MZT2B HDAC1 NDUFB2 CEP57 TRAPPC2L CORO1A SPTBN1 KNL1 TXNRD1 RPL10 NELFE SMAP2 HNRNPC OAZ1 PMVK DNAJC9 RRP1B BUD31 RRP7A ITGB3BP CELF2 HSP90AA1 SLC25A11 DAZAP1 DHX15 YEATS4 KLF3 CALM2 LBR EZH2 PSMB6 LGALS3 YWHAG CDKN3 SET SEM1 MRPL51 BTG1 TMEM106C TSC22D3 ATP5MF RPS28 HLA-DMA EEF1B2 GINS2 H3C2 FUS OXCT1 LDHB DNAJC7 PSMB2 RPS14 SRSF7 HNRNPA3 CLSPN RBM17 DCUN1D5 SLC25A3 BRCA2 MCM4 YWHAH HIRIP3 ING2 KPNA2 GYG1 PCNT RPL39 ZC3H15 RPS27L ANXA2 STAG1 COX6C RAC2 COPS3
Column: 13073_2022_1110_MOESM13_ESM.xlsx-prolTc-gene
Caption: CTLA4 that also expressed markers of T cell exhaustion (TIGIT) (Fig. 4B, Additional file **13**)  Additional file 13: Table S11. Top markers of the T cell clusters

Genes (294): RPL12 RPL21 AURKAIP1 RPS8 RPS17 RPL13A S100A11 PNN RPL28 GNLY POU2F2 TMEM123 SELL DOK2 CLIC3 S100A10 RPS13 PLP2 GSTP1 PKM GBP1 MT-CO2 RPL19 C16orf54 PGLS CXCL9 EIF3L RPL39 HINT1 RPS7 RPS3A RPSA BIN2 MT-CO3 EEF1A1 POMP GPR65 ZFP36L2 ANXA5 TMA7 RPL9 UQCRB HCLS1 SPOCK2 SNRPB MRPL20 IL7R LYAR RPS5 MYBL1 RPL35 SPP1 ATP5MF BBLN RPL4 IFITM1 NDUFC1 VPS28 NDUFB8 PAXX RPL31 PRDX5 SAT1 MT-ATP8 TRAPPC6A PLAC8 LGALS1 VIM RIPOR2 RPS24 TBCA TAGAP RPL37 PSMB6 RPS15 RPS23 RPL23A ISG20 HLA-DRA ARHGAP30 RPL14 PPDPF SPTAN1 DGUOK RPS27 UBA52 RPL38 CD38 SFPQ EIF3F FTL NDUFS8 PARP14 RPS29 IFI27 LNPEP GZMA YPEL3 RPL7 SSR2 BTF3 PHPT1 LTB OAZ1 SMDT1 KLF3 EIF3G RPL10A YWHAE UBE2B RPS6 FGFBP2 CD37 RPS9 RWDD1 EIF3K BIN1 NMT1 ALKBH7 KLRB1 RNF213 CD48 MZT2B RPL8 UBXN1 APOC1 UPF2 UBE2L6 TMSB4X SERF2 RPS14 RPL22 TIMP1 RPLP2 TTN RPL27A CCDC85B SARAF RPL36 RPS10 RPL3 COMMD6 ANAPC16 UFC1 CTSZ SLAMF7 C12orf57 IFI27L2 GPR174 EEF1D HMGN3 RPL29 RPL10 GLUL EEF1B2 GMFG RPS18 CALM1 IFNG CD52 CMC1 PPBP CXCL13 STAT1 GPSM3 GTF3A FKBP8 RPL36AL APOE HMGA1 RPS2 IKZF3 C1QA RPS4X SKP1 CORO1A RPL18A NOP53 ARHGDIB NDUFA11 PFDN5 CYBA ICAM3 RPS20 EIF3E TPT1 DIAPH1 RPS26 TSTD1 SH3BGRL3 RPS16 CD8B RPL13 C11orf58 RPL26 S100A4 RPLP1 MT-ND5 MYL12A RPS3 RPS4Y1 TRADD RACK1 PNRC1 RPS19 ARL6IP4 HOPX RPS25 PFN1 CCL5 RPL41 SMAP2 SETX C1QB ATP5PO TNFRSF1B RPL24 CIRBP TXNIP SSR4 RPS21 RPL36A B2M RPL32 RPL35A OTULIN UBB TSC22D3 MCUB RPLP0 ZRANB2 GOLGB1 SLC25A6 RPL30 RBM39 CD74 DUSP2 TUBA4A RPL6 CTSW S1PR4 HCST FUS MYL6 RPS27A RPS15A DDX18 GZMM CLIC1 BTG1 GZMB TOMM7 MT-ATP6 TRIR TCF4 CDKN2D EMP3 MT1X RPL34 PTPRC RPL18 ABHD17A PIK3R1 MT2A ANXA1 NOSIP RPL27 RSRC2 LAG3 RPS28 S100A6 RPL37A NDFIP1 CXCR6 RPL11 TLE5 KLF2 RPL7A TMSB10 UBE2D2 ABRACL UXT LYST FXYD5 SRSF5 REX1BD RPS12 CCND3 H3-3B MT-CO1 FAU RPL5 TAGLN2 NACA
Column: 13073_2022_1110_MOESM13_ESM.xlsx-actTc-gene
Caption: CTLA4 that also expressed markers of T cell exhaustion (TIGIT) (Fig. 4B, Additional file **13**)  Additional file 13: Table S11. Top markers of the T cell clusters

Genes (419): PPIB ICAM3 FAM174C LSM7 CORO1B S100A6 RPS20 ORMDL2 MRPL51 RPL36AL RORA ITGB2 RPLP2 PSMB7 SCAND1 FKBP2 MZT2A TMEM123 RPS23 CD63 HAX1 PTPRC C1QB IL32 SPAG7 ACAP1 SNF8 ARLN MIEN1 MAP2K2 MICOS13 CD81 FKBP5 JUND GSDMD RPS10 PHB2 DDX54 HMGN1 PLAAT3 DDIT4 GUK1 KLRD1 HLA-DPB1 IRF1 BAX TPI1 RASAL3 BCAS4 MAD1L1 UQCR10 NDUFB1 APOBEC3G ECHS1 TXNDC17 CD79A DBI HAVCR2 LAG3 SSR2 NUDT1 SNRPN CST7 GSTP1 MZT2B RPS27L ENO1 EIF3K ATP5MC3 NDUFB11 S100A9 MRPL52 RPS17 UBE2M TNFRSF9 CYBA GZMA CCL4 LSP1 CORO1A CD3D NDUFB2 PSMB1 ANKRD12 ITGB1BP1 PLAC8 IFITM3 TYMP ARID5A PPP1R35 ATP6V0E2 HLA-DRA PTTG1 ISG20 CKLF NICOL1 S100A11 A1BG LSM2 ZNF428 NDUFB7 MT1E NCOR2 ZFP36L2 PTPN7 B2M PLEKHF1 TMSB10 ETFB FTH1 HLA-DQB1 MT-ND1 KLF3 TSTD1 UBALD2 ARPC3 VCP NDUFAB1 CD14 RPS6 SERF2 SNRPE COX17 IFI27L2 ATP5MG UBC LGALS9 ATP5F1B FDPS CLIC1 PPP1R18 RPS29 CXCR3 ATP5MC2 POMP CHCHD2 DNPH1 PRELID1 TESC SAT2 UQCC2 UBB GALNT1 RPS8 KRTCAP2 RAN ITM2B MAP4K1 LGALS3 AP2S1 GNLY UBXN1 PTMA ADRM1 LAPTM5 FAM89B CELF2 CD27 SKA2 SNU13 BID RTRAF RPS16 CD79B PARK7 RPS13 NAA38 NDUFB8 MT-ATP8 MRPL57 PNRC1 SNRPG MRPL41 DRAP1 CCDC85B SHISA5 COTL1 TBC1D10C PSMD14 VAMP5 SNAP47 CCR5 SEM1 KLRB1 CLTB CCL5 ELOB MXD4 FIS1 SEPTIN1 VDAC1 EDF1 GNAI2 HLA-DPA1 ROMO1 GZMB PHPT1 PSAP ATP5ME IDH2 PRDX6 SCAMP2 DDX5 MRPS21 CARHSP1 PLEC NDUFA6 CSTB TXNIP IFITM1 ATP5MF COPE MGAT1 NDUFS8 CNPY3 RPL13A SMDT1 PYCARD PFN1 CD2BP2 BCL3 FABP5 MT-ND3 TIGIT SNRPB RPS21 ANXA1 TNRC6B TRABD CLSTN3 CYC1 DGKA SIRPG PPBP TMA7 RPS27 SEC61B TSC22D3 ANXA5 LAT DOK2 BBLN MT-ND2 MDH2 PKM OCIAD2 SRSF5 BTG1 COX5A DUSP23 PSMB6 MT-ND5 PSMB9 RPS26 AURKAIP1 HCST LCK GZMK DPP7 CD2 AIF1 TRAPPC2L FOXP1 GPSM3 BUD31 PIK3R1 GRN SMAP2 ATP5F1D TIMM8B CENPX NDUFAF8 ATP5F1E MT-ND4L ETHE1 RIPOR2 CNOT6L UBL5 SSR4 NDUFB4 MANF AIP RPS24 PTMS JPT1 ATP5MK COX6B1 CLPTM1L VPS28 NDUFS6 IFNG CISD3 SUMO3 MPG NDUFS5 LGALS1 ACTG1 MBD2 RPL36A HINT1 MYO1G FKBP8 TBCA PRMT1 MYL6 SUB1 BSG IL7R PSMB8 ATP5F1C MT-ATP6 PLAAT4 CDK2AP2 PARP8 CXCL13 SLC2A4RG RPL23 VAMP8 SNRPA ATP5MJ CXCR6 HLA-DQA2 C1QA RPS19 CARD16 ADA RPL41 TMEM258 CCDC167 POLR1H SDF2L1 ZYX TRIR RGL4 LYST RAB1B RAC2 GAPDH APOE HOPX TMEM160 S100A4 ISG15 RPS19BP1 UQCR11 COX5B DAD1 OAZ1 SFT2D1 TMSB4X CCL3 NOP10 ABI3 GMFG COX7A2 COX8A SLC25A5 NDUFA11 IFI6 DCTN3 NDUFC1 TPT1 NT5C ITM2A PSMB2 RHOC LMAN2 SIT1 TUFM PAXX COPZ1 BLOC1S1 HLA-DRB1 TSPO BIN1 SSBP4 PSMD8 GET3 ATP6V0B ATP5IF1 GTF3C6 ATP6V1F PDCD1 NDUFA3 ARPC5L PSTPIP1 TSR3 SH3BGRL3 HLA-DMA ANXA2 SEC11C TFPT SASH3 DYNLL1 CHMP2A CHCHD5 DENND2D MT1F CD74 COXFA4 SRI MZB1 TAP1 RPS9 CNN2 NDUFS2 TMED9 CIB1 ZNHIT1 RPL36 MYBL1 PET100 TXN ETS1 SRSF9 JOSD2 CSK PRDX5 PSME2
Column: 13073_2022_1110_MOESM13_ESM.xlsx-exhTc-gene
Caption: CTLA4 that also expressed markers of T cell exhaustion (TIGIT) (Fig. 4B, Additional file **13**)  Additional file 13: Table S11. Top markers of the T cell clusters

Genes (432): HLA-C HERC1 MKI67 NACA UQCRB COMMD6 RPL21 FTH1 TESC PECAM1 HCST PAIP2 ATP5PO ANP32A C1QC USP28 PHPT1 RPLP0 MT1X SATB1 RPS3 GLUL MT-ND1 C1orf162 TAF11 GNG5 EIF3F S100A11 SP110 MAF NUCLEOLIN CD74 MAL RPL8 FLT3LG PSMB2 KLRD1 CORO1A RPL14 ATG12 RABL6 CD52 GPSM3 TPM4 FAU BOD1L1 CCT6A YTHDC1 TLN1 CCL4 RFC1 SAMD9 TYROBP ENO1 ALKBH7 HNRNPA2B1 PFDN5 SUSD3 PET100 RPL35 NICOL1 HSP90AA1 RPL39 CHST12 MGAT4A RPS9 TNFRSF25 HINT1 KRTCAP2 MAP3K1 ZC3H15 TSPO MT-ND4 MZT2B TOP2A RPS27A RSRC2 CD79A DDX27 CD4 GPX4 LAG3 DGKA YWHAQ FABP5 DDX5 ZNF148 RPL32 PABPC1 TXK DOCK8 DSTN SLAMF7 IKZF3 PAFAH1B1 ZNF292 NME3 RCAN3 UPP1 THEM4 DHX36 VSIR EIF3G TIMP1 MT-CO3 DBI SYPL1 DIP2A EIF3K NDFIP1 TC2N SYNE2 LCP1 RPS8 RPL37 PPIG MAT2A RPL27A IDH2 TPT1 PYHIN1 SMDT1 SELL RPL22 ARPC2 BIN2 SRSF11 H2AC20 RPS18 PRKCQ MIF FRYL ZBTB7A ATP5IF1 PPP1R18 C12orf57 HNRNPU RPL3 WDR1 ARID4B IFITM1 RNF213 IFNG ERP29 HLA-A FBXO32 TMEM14C LDHB KANSL1 RESF1 METAP2 RPSA B2M RASSF5 ELF1 PPP1R10 NAP1L4 RPS27 FOXP1 IL6ST RPL30 RPS14 UBA52 TRIM38 HLA-B PSMD14 PRDX2 RPS2 PLEKHF1 TAOK3 RPL18A MT-CO2 TSPAN5 TESPA1 RASGRP2 RGCC TLE5 NOP53 LTB CCL5 GMFG NKG7 RPL38 RPS29 RPL27 GZMB RPL29 RPL37A RPS4Y1 ALOX5AP ARPP19 GPBP1 SKP1 F2R SELPLG SAR1A RPLP1 ARHGAP30 CD14 EOMES NCOR1 RPS15 RPL13 RPL11 RPL4 ESCO1 CST7 GNLY RPS5 VMP1 RPS13 LEF1 FCGR3A CD8A RPL17 ICAM3 PLP2 ARF6 MXD4 RNASE1 NCOR2 MYO1F CD2 UBXN1 SRSF4 SNRPN RPS7 HLA-DRB5 CD40LG MYC CD3G RPL34 ADD1 EFHD2 DNAJC7 SESN3 RPS16 S100A6 IFI27L2 RPL23A EEF1A1 RPS11 SURF4 RPL10A RERE PPP6R2 RPS6 SCML4 FCGBP HMGN1 ZBTB38 RPS17 SH3BP5 LDLRAP1 MYBL1 GZMH TRABD PPP6R1 EIF4G2 CMC1 MT2A TOMM7 GPR183 CENPF BRD7 BTG1 SEPTIN7 RPS19 RPS10 BRD4 RPL23 GZMA GPRIN3 AQP3 RPS28 WSB1 GPR174 SYNRG SASH3 RASGRP1 EIF3H RPL41 SRSF2 SSR2 SLA CDC37 POMP STK10 CIRBP RPL18 CD47 UXT EEIG1 RACK1 CABIN1 TRAPPC6A S100A4 TES CAPG RPL7 PFN1 STMN3 NMT1 FTL CYFIP2 RPL24 GPR65 CALM1 MT-ND5 CELF1 RPS4X CCND2 ACTB TGOLN2 RPL7A CCR7 RPLP2 RPL19 PIK3IP1 SELENOM RPL36A RPS26 MT-ATP6 TSTD1 FXYD5 MAML2 APOE RPL35A GZMK RPL13A IFI27 THRAP3 TMA7 EEF1B2 COX7B PABPC4 BTF3 SF3B1 APOC1 APOBEC3G RBM25 SRP14 CD81 SRGN ASH1L PLAAT3 MDM4 MT-CO1 RPL28 TBCA SYNE1 RBM33 RPS3A ITGB1 AAK1 RPS20 SERP1 ZNF524 S100A9 RPS24 EPSTI1 PSMC3 BCL2 RPL5 PCBP1 PIK3R1 C1orf21 KCNAB2 USP15 RPS23 INPP5D RPL36AL PTPRC PIM1 TUBB4B DGKZ UQCR11 RPL10 TIAL1 TMEM123 MCUB RPS21 COTL1 APBB1IP RPS12 RPL12 ADGRE5 MZT2A NOSIP TRADD SNX6 HMGN3 OCIAD2 CORO1B RNASET2 CTSW FGFR1OP2 PTGER4 PLEK RPS15A RPL6 SIRPG ADSS2 RPL36 YY1 RPL31 ITM2A POLR2L RPL9 OXNAD1 SARAF SYTL3 DENND2D HCLS1 CD37 G3BP2 PSMA4 ABHD17A PRF1 CTSZ KMT2E RPS25 ITGAL EIF3L CD8B EIF3E RUNX3 COPA HSPB1 TPI1 PGK1 PIP4K2A
Column: 13073_2022_1110_MOESM13_ESM.xlsx-naive_memCD4-gene
Caption: CTLA4 that also expressed markers of T cell exhaustion (TIGIT) (Fig. 4B, Additional file **13**)  Additional file 13: Table S11. Top markers of the T cell clusters

Genes (137): LAMTOR2 TPT1 LTB ICAM3 UBXN1 ACP5 SVBP F5 B2M MIF VSIR S100A9 CCL5 SARAF RPS18 RPL8 APEX1 ELK3 TMSB10 IL6R YPEL3 LEF1 SPOCK2 SELL TNFRSF18 CTSH GZMH EMC7 SUSD3 S100A6 RPL29 TNFRSF4 FXYD5 TYMP PET100 RPS27L MAF UGP2 RPL10 ATP6V1F NICOL1 CMC1 MAL TNFRSF25 SURF1 NOSIP RPS26 RPS27 UBL3 HPGD S100A4 RPL11 CCR6 DGKA S100A11 CD8B EPS8L2 EMP3 MAD1L1 GZMB LAT PLEK HSPA1A CTSA SEC11C FLT3LG UPP1 JCHAIN RCAN3 IFITM1 ZBTB7B ATP5MF RPS9 HERC5 LGALS3 MZB1 TBC1D4 RPL34 RNASET2 STAM FCGBP CD52 CCNQ RGS14 ISG20 COPE BBLN PSMB10 GMFG CTLA4 NCOR2 TRAF3IP3 MFHAS1 UQCR11 STING1 LDHB ICOS RPL3 CCL4 PBXIP1 RPL41 EVA1B S1PR4 STN1 RGS19 THEM4 CD4 IL2RA ITGB1 GZMK TIGIT PRF1 AQP3 DENND1C VAMP8 RBPJ IKZF2 SLAMF1 CD40LG ISG15 RPS29 GCHFR SDF2 TIMP1 CAPG KLRD1 CST7 NKG7 FOXP3 DDX5 NCF4 TSPO WASHC3 GZMA CD8A CORO1B RTKN2
Column: 13073_2022_1110_MOESM13_ESM.xlsx-TregCD4-gene
Caption: CTLA4 that also expressed markers of T cell exhaustion (TIGIT) (Fig. 4B, Additional file **13**)  Additional file 13: Table S11. Top markers of the T cell clusters

Genes (23): CCL19 CXCL8 CXCL1 CCL8 CCL1 CCL27 CCL2 CXCL12 XCL2 CX3CL1 CCL3 CXCL13 CCL23 CCL5 CCL26 CXCL17 CCL18 CXCL16 CCL25 CCL17 CXCL9 CXCL11 CCL4
Column: 13073_2022_1110_MOESM8_ESM.xlsx-Tabellenblatt1-ligand
Caption: in mBc2, CCL1, CCL3, CCL25, and CCL26 in mBc3, and CCL2, CCL5, CCL19, CCL27, CXCL**8**  Additional file 8: Table S6. Chemokine interactions in the mBc clusters

Genes (18): CCR9 XCR1 CXCR3 CXCR6 CCR4 CCR5 CCR8 CCR3 CXCR2 CXCR5 CCR2 CCR7 CCR10 CX3CR1 CCR1 ACKR3 CXCR1 CXCR4
Column: 13073_2022_1110_MOESM8_ESM.xlsx-Tabellenblatt1-receptor1
Caption: in mBc2, CCL1, CCL3, CCL25, and CCL26 in mBc3, and CCL2, CCL5, CCL19, CCL27, CXCL**8**  Additional file 8: Table S6. Chemokine interactions in the mBc clusters

Paper: PMC9509601 (part 6 of 7)
